Gene lists read by software from the paper's tables and supplementary files (Rummagene). Names were converted to human gene symbols, whatever the organism studied; row order is not kept.

Genes (5): KRT3 KRT4 KRT5 KRT7 KRT9
Column: elife-66873-fig1-data3.xlsx-Sheet1-Unnamed_4; elife-66873-fig1-data3.xlsx-Sheet1-Unnamed_6
Caption: Population structure is based on 10 subsets of single nucleotide polymorphisms (SNPs), each containing 50,000 SNPs from the whole-genome SNP data.Model-based clustering was done in ADMIXTURE with different numbers of ancestral kinships

Paper: PMC9388097
